Paper: PMC5809834
Gene lists read by software from the paper's tables and supplementary files (Rummagene). Names were converted to human gene symbols, whatever the organism studied; row order is not kept.

Column: 40463_2018_Article_260.nxml--up-regulated
Caption: ≥2.0, P < 0.05. Among these, 54 were up-regulated and 45 were down-regulated (Table **3**)  Top 10 differentially expressed mRNAs in vocal cord leukoplakia tissue compared with adjacent non-tumorous tissuemRNAsGPX8WDR19SEC31ACTSFARID4AKIF20ADUSP6CALD1PNISRFIP1L1
Genes (10): C1orf53 HMGCS2 OR4P4 OR6C3 OSGIN2 PDP1 RPL10L SOWAHA ZNF853 ZSCAN1

Column: 40463_2018_Article_260.nxml--Unnamed_2
Genes (10): ARID4A CALD1 CTSF DUSP6 FIP1L1 GPX8 KIF20A PNISR SEC31A WDR19
